Paper: PMC7005314
Gene lists read by software from the paper's tables and supplementary files (Rummagene). Names were converted to human gene symbols, whatever the organism studied; row order is not kept.

Column: 41467_2020_14421_MOESM4_ESM.xlsx-Fig_3A-Gene
Genes (1702): FZD1, SHMT1, PDGFA, MGST1, UNC119, MEGF6, SLC18B1, VPS41, COL1A2, ANXA5, FHAD1, PCOLCE, TOX, SLC25A13, IL13RA2, MED30, HM13, UBE2F, RGS5, BCAM, MRPS35, RALA, RBFOX2, PEX39, MIA2, RPL39L, TRERF1, AHNAK, ATP6V1F, SPINK13, GASK1B, XPO7, MAP3K2, PATJ, PRRT2, NYNRIN, COMP, DOCK7, EPB41L1, PTGDS, CBX5, TBC1D2, RARB, RIDA, LPCAT3, AMPD3, MAGED2, LARGE1, FBN2, KIAA1614, ERO1A, APLN, VEGFC, GFPT2, MDM2, CRYGS, MMP17, SLC71A1, NRBP2, SLC16A13, FUNDC1, HOXA5, TANC2, DPT, B4GALNT1, HLA-B, PLEKHA6, GPX8, UBALD1, MTSS1, SERPINH1, AMDHD2, ZNF638, CSAD, FTL, LDB2, DNAJC8, ERFE, POM121, BCL7A, PLEKHO1, NAT14, DKK1, GALNT12, FAAP100, ADRM1, MSS51, BTC, TBL1X, COL14A1, TEAD1, CNTRL, ATP6V0E1, SLC11A2, C1QTNF6, NBPF19, SMG6, JUND, TNS1, DRP2, HSPB2, PITPNM2, PRR5, ADAMTS3, RGS12, CCDC81, ST3GAL2, ARRDC3, NAPRT, PURA, ABHD12, TP53I11, CCDC170, KCNJ2, UTP25, CORO2B, MAPKAPK5, TMEM54, GSE1, GSDME, RMI2, GTF2IRD2B, RFTN2, ANK3, SGIP1, CCR1, HABP4, IFITM2, NPR3, ARL8B, INPP4A, PPP1R37, CDK5R1, CMTM1, GPR137C, CD46, CEP126, NLGN4X, ATP13A3, GLT8D1, SHPK, INTS5, LRFN4, ITGB5, ZNF470, FAP, DYNC2I1, GNL1, ST7L, TMEM42, POMGNT1, GAS1, ZDBF2, P3H1, RDH11, RAPGEFL1, ADRA2A, TLCD5, DRAM1, IMPA2, PIGX, UBQLN1, MEOX2, PCF11, GJC2, ATP1A1, RRAGC, MYO1D, SNAI2, NBPF1, PID1, CLTA, CLIC2, NDUFB4, ABCA4, FAM227A, HSPA8, MFSD12, GLRX, TBCK, INSIG1, ARID1A, GTPBP4, ZFP91, CYFIP2, FBLN7, NISCH, PABPN1, EPHB3, MAPK9, RASSF3, C2CD2L, CNIH3, MED13, ZC3HAV1, RARRES2, CXCL1, DCAF10, GCDH, ANXA4, ZNF518A, FEM1B, VWA1, GLA, LENG8, POPDC3, THOC2, EEF1AKMT2, ESYT1, CTSS, HENMT1, RSRP1, USP35, PUS3, ACAP3, SLC35F5, CREB5, IRF1, TOGARAM1, TXNRD1, SP100, SERINC1, EMILIN1, ATP8B2, PRPF38A, PCNT, STARD5, NID1, SOD2, ZNG1A, NAGLU, SETBP1, CDC42EP5, ZFP36, LACTB2, RWDD2B, MARCKS, FSCN1, PROS1, LCP1, SLC38A12, GTF2E1, UBP1, PLD6, SLC35G2, ADAMTS12, KDSR, COL6A2, ZBTB48, STK10, MAOA, SENP1, TMEM131L, SLC9A8, HR, PAQR6, CCDC134, WDR27, TMEM126A, NIPBL, N4BP2L2, TMEM86A, HGS, GOLGA3, FASN, WDFY2, LTB4R, SLC4A11, LRP2BP, NACC1, ATP6V1B2, CCDC57, TBC1D8, PTMS, ARHGEF10, RAB3D, SC5D, TMEM38B, FGF9, FAM120C, PACC1, BCLAF1P2, RENBP, DMTN, RAET1G, LEMD2, SCUBE1, TM7SF3, PABIR1, EAF1, ZNF260, MME, TIMCC, SLC41A1, CLN3, EPSTI1, GXYLT1, SCD, XG, PIAS3, UBE2K, CCDC90B, FNIP1, TRAK2, BCL2, FUCA2, DLG4, MLLT1, TMEM62, NANOS1, IFIT2, LDLR, RAB30, VTN, SREBF2, PTPN11, IGIP, SESN3, SPTLC3, HDAC4, KIF1C, KCNA4, CD151, TGFBRAP1, PLAAT3, XPNPEP3, CCDC51, ERMARD, MMP11, KRT19, STMP1, SMG1, N4BP2L1, CABLES1, PTPRN, EPM2A, PCYT2, SMAD6, PSG4, VPS53, IRX5, EP300, FRK, WASL, CREB3L1, PLA2G4C, HRCT1, SNAP29, TMEM63B, ACADVL, CARS2, PPP1R3D, NKAPD1, ZBTB34, CCN5, PLAGL1, WDR37, FAM124A, C2CD4D, PSG1, KAZALD1, KIFC3, SLC15A4, MAPK8IP3, SLC43A2, ZMYND10, PRCP, LPXN, HOXD8, TANGO2, KCTD15, ITPR3, F8A1, JAM2, PHYH, ATP1B3, RBPMS2, IDI1, GFM1, PRIMPOL, GOLGA8B, ZNF267, EEIG2, COX15, SPICE1, ZIC1, CDK5RAP2, DHRS7, LSM2, NINJ2, WDSUB1, ZC3H11A, ROR2, DSN1, KMT5A, SLC25A20, RNF25, ZFAND6, PLPPR2, RNF19B, SIGIRR, ITGA11, GDF15, TMEM102, PARP14, ZNF805, HSPA14, TRMO, MTHFD1, PCDHB5, KRTAP1-5, SPEG, OSBPL3, CNDP2, HERC1, TRRAP, PLAA, AKT2, ANGPTL7, MRPL57, NUP153, COL21A1, COL5A2, NOTCH3, MCTP1, SELENBP1, PHF13, ARSG, TCN2, SFRP4, RASGEF1A, CCDC69, TERF1, DAB2IP, ZNF385A, ACSL3, XRN2, SCN2A, KLHL11, ZBTB37, RGS2, INKA1, SAMD11, ACBD3, CD276, STOM, UACA, TOM1, DENND3, MXRA7, DNM1, MEN1, NHERF1, ZBED5, WASHC5, WIPF1, AHNAK2, DYNLT3, IFIT3, ESR1, ZNF652, CLU, CLK1, BCOR, ZNF354A, XPNPEP2, MGLL, RPTN, STARD4, DNAJC4, TXN, RPL37, PCSK9, BCAP31, PPM1K, RMC1, STEAP2, FDFT1, VPS26C, DPH2, TAF9, NTRK2, FHL1, HSD3B7, MDC1, KLHL21, ADCY4, GLT8D2, TMEM144, ZBTB46, DSG2, DNAJC11, NPC1, FAM50A, RPP25, BTN3A1, MIER2, STXBP5, MTHFR, RGS10, HIP1R, TFRC, PSMD2, MLYCD, TMEM216, NUDT9, EHD4, SWSAP1, NTN4, SIN3A, TPP1, TMEM255B, H6PD, GBE1, CCND1, CZIB, PTPRS, GPNMB, PRKAR1B, KDM2A, PYGM, C1R, KHDC1, KCNB1, AP4B1, PRMT7, WHR1, NIBAN1, ACLY, ZNF57, EPS15L1, DNAI3, MEDAG, ANKRD54, CCDC9B, MRPL13, WDR90, IDH2, RHOQ, SORCS2, TUBGCP6, M6PR, ZBED8, HOMER2, DLG1, SLC17A5, NCR3LG1, POLDIP3, MICU2, H2BC15, MAGEH1, ZNF569, TNFSF4, FNIP2, KLF16, METRNL, CASP8AP2, MAX, HIGD1A, HIVEP3, SH2D5, IFITM3, ADGRB2, B4GALNT3, SERPINB2, NUDT11, SLC2A6, QPRT, GBA1, THBS4, SGK3, SSR3, DHCR7, QSER1, FZD6, ALAS1, CTSB, SIX2, PGAP3, TMEM41B, CROCC, CD74, KCNK1, ZNF239, UBTF, GYPC, TYMS, PLXDC1, ACTR3, ACOT11, LRRC32, FKBP1C, LAMTOR1, CWC25, STX10, WNT2, KHDRBS3, SQSTM1, SLC7A8, ACACB, ZNF462, TRAPPC14, FADS2, CDAN1, NSDHL, DHCR24, CLN8, P2RX6, ANKRD36, CCDC28B, LIPT1, RAMAC, CCDC127, EPHB1, RNASEH2A, SQLE, VILL, TMEM26, BCL3, PLCE1, TIMM23, TTC32, THSD4, FDPS, THAP5, SIX4, SLC71A2, ARHGAP22, SERTAD1, GYG1, HMGCS1, HDX, COBLL1, RIPK2, KIF26B, DUSP14, TP53INP1, SEMA4G, HAUS8, MAB21L2, RASD2, SERTAD3, TRIM45, BLTP2, SPG21, CYP2U1, SLC45A4, KAT8, KRT10, SCG5, ATP6V1E1, SMIM12, FOLR3, ZNF641, RIF1, PLD1, DDIT4L, IGSF9B, PRX, LRIG3, SREK1, EXOC6, SMAD9, RHPN2, MRC2, MED13L, SMARCD2, KYAT1, YBEY, RC3H2, FZD2, HK1, HMOX1, ATP6V0B, BAHCC1, RNF13, NLGN2, PTGS2, LRP3, DNAH17, WBP2, TCEANC, POLR1E, CAP1, SLC39A10, ATP6V1A, PIK3IP1, SLC25A16, GAB1, VPS26A, PTPN14, ARHGAP27, EXOC6B, MAGI3, LTBP4, EMILIN2, BLMH, UBN2, ARMH3, SOX8, CHST14, RAB7A, ORAI3, ATP6V1G1, SLC47A1, ATG2A, ZBTB44, MYL9, KDELR1, DUSP10, PHLDA3, KDM1A, MMP3, PHF19, SARDH, NEB, TGDS, ZNF791, SRM, PITPNC1, CRYM, SNTB2, SOCS7, ACYP2, HINT2, ZNF592, ANGPTL4, CD55, DCTN1, ZNF404, TRIM41, CREBBP, LRP6, INPP4B, KSR1, LYPLAL1, HES1, MAML2, HGSNAT, VDAC2, PHOSPHO2, ID1, ORAI1, SULT1C2, COMMD8, LRRK2, RSPO3, NECTIN4, LIMK1, CCND2, SDCBP, CCIN, ELK4, P3H2, KCND3, RABGEF1, RPS27L, ST7, HELB, NID2, ANKRD9, CCDC80, STIM2, CTSK, CEP68, CHUK, PCDHB9, MIS18A, BUD23, CCDC186, MAP1LC3B, JPH2, PABPC1L, SPATS2, DICER1, HSPA9, PHB2, GSS, GRINA, TASOR, CLCN6, ETHE1, ATG16L1, SETD9, DDX49, DIXDC1, APOBEC3C, QDPR, MSTN, CANX, TRIM13, CCDC117, PFKFB2, GGA2, MX1, HRAS, PDGFRA, RPL38, GTF2IRD2, FAM76B, TNRC6A, GALNT1, PTMA, TIPE3, S1PR2, PHIP, ICAM1, INSYN2A, NES, CPNE7, C11orf87, HACD1, ERCC2, UPF1, STON1, DNAJC25, ETFBKMT, ATG4A, INO80D, ADAMTS2, RGMA, C3orf52, KCNC4, SLC39A8, PIP4P2, GBP3, TNFSF9, FGF18, RPP38, MYO15A, SLC37A1, GTPBP8, PAX9, AMOTL2, PAMR1, NSMAF, BCLAF3, LAMTOR5, SMIM29, PRDM16, CGNL1, COL6A1, MT-CO2, TRAK1, COL3A1, USP2, CTDSPL2, ALKBH7, SHLD1, ZNF530, TGFB3, MAP2K3, TMEM217, KDM5B, FGFRL1, OPA3, TNFRSF11B, OLFML2B, FAT4, TUBE1, CDIP1, CCN4, RNF213, ALDH4A1, ACVR2B, FNBP1, SLC25A15, FNDC5, UBE2C, PPP1R7, PRPF18, PSMD1, GNPTAB, ADORA1, USP19, TCF4, C1RL, SND1, TEKTIP1, PI4KA, ARHGAP1, PALLD, FCHO2, WFS1, RPS13, TMEM53, R3HDM4, AIDA, FKBP11, CDIN1, BIRC6, HSPB8, ZNF416, GSTA4, RPS12, SACS, RRM2B, GCLC, WIPI1, RRAGD, XXYLT1, ABCA7, DCTPP1, KLHL35, COMTD1, BRWD1, ME1, LRRC8A, RND2, IKZF2, VCAM1, EBF1, APOL6, BCL2L1, WDR77, ZNF445, POGZ, FOSL2, BDP1, EMB, KCNIP3, ENOPH1, FLRT2, SACK1H, GP1BA, ABHD2, ATP6V1D, ZSCAN23, CFAP70, GEMIN4, ZNF621, SPIRE1, HIPK3, SRSF7, THAP12, TIGAR, IMPDH2, ZNF385B, CRYAB, ARMC9, KIFC2, CARMIL2, CHN1, AP5Z1, ZFYVE19, HSD17B12, MPP7, TRMT61A, CYRIA, GNPDA1, ATP6V1H, GCNT3, COL13A1, DAPK3, SLC26A11, MRPL32, ODF2L, DNAAF11, NOP14, FNDC10, LACTB, VPS37B, POFUT4, MARF1, DGKD, ERG28, CMTM6, CAT, SSBP2, PPFIA3, PLXNB1, RALGPS2, CILP2, DDRGK1, CUTA, GSK3A, TMEM171, THUMPD1, LSM14A, PLEKHA2, MTMR14, THNSL1, AKAP9, FAM131B, CDC7, STRADB, ATRN, DOK1, TRPV4, SESN1, TMTC1, ISG20L2, PLEKHB2, GPR135, NAALADL1, POLE, CCNI, MGA, RTN4, PERP, ZBTB1, COL5A1, PLSCR4, FIGN, VOPP1, RPS27A, DDX39B, CYLD, PCDH1, INF2, ASH1L, SLC2A13, CDKN1A, MIDEAS, CDKN2B, DDX60, MGME1, FKBP1A, PPARA, ADGRL1, HUS1, C5, SEC14L5, POLI, ZNF418, TLE3, ATP6V0D1, FAM185A, GPC6, NRROS, ASS1, DNAJB4, KMT2A, SLC38A4, PHGDH, FLNB, SMOC1, DCLK1, NHS, IL21R, CREG1, RTL10, SLC6A9, CDON, NAPEPLD, BPTF, COL16A1, CTTN, DNALI1, LRRK1, ZBTB18, SLC38A6, ALDH1L2, LSAMP, TNFAIP2, IL17RC, TMEM8B, DNAJC1, CHPT1, AKR7A2, RAB5C, GRAMD4, ATP10D, RCOR2, PFDN4, GCAT, ZNRF3, MSMO1, MTX3, ABCC6, PIK3C2B, ABCC2, TSPAN10, S100PBP, TLE1, TMEM39B, GOLGA8A, POU2F2, SURF4, LSP1, TPP2, PTP4A1, GLIS3, SYNE3, CXXC5, WHRN, ING1, BLOC1S2, SFPQ, PTPN2, IHO1, CLCN3, BASP1, COL1A1, ZNF229, NAV2, FGF2, JAK2, PTN, MAMSTR, ZNF19, PCDH12, EOLA2, MVK, USP6NL, SSTR1, CGREF1, ELOVL2, TCOF1, UPP1, SERPINB6, LHFPL2, FERMT2, FANCM, ASTE1, MIB1, MROH1, CDC42EP1, WNT3, CNPY2, NFIC, WDR12, CYSTM1, SENP7, PTCH1, CCDC138, TMEM234, ZNF181, CDKN2C, VSTM4, SYNJ1, ACACA, INSR, KLF10, ABCC3, ZSWIM5, AFAP1L1, ZDHHC13, CAB39L, ZBTB20, NCS1, GUSB, TNFRSF10B, JAG1, GABRE, RHCE, ZNF436, UBA7, RAB33A, TANGO6, TMEM120B, DRC4, SDHD, MINPP1, BHLHE40, SEMA4F, SLC25A37, CYTL1, PSTPIP1, CCDC171, SDHB, HECTD4, LRP1, CELF2, MYO18A, TTLL3, ADGRL4, FKBP10, ZNF14, VPS37A, FABP3, TCF7L1, TMBIM1, RAB23, COL5A3, STEAP1B, SQOR, CALCRL, CPA1, RANBP3, SNX8, KDM4C, AGO2, HEXB, PDK4, LAMB2, POLE3, EEF2K, TSHZ1, GPBP1, MAB21L1, MLH3, TCEAL7, SCUBE3, TMEM126B, MARK3, PRRX2, NOAZFP, MYH7B, CYB5R4, BTG3, ZNF609, GSDMB, KIAA0319, PLA2G15, IREB2, RIC8B, HMGCR, PER2, ZNF503, DDX17, ACTL10, GGCT, ZBED11, PSMB9, HLA-DPB1, ABAT, EPDR1, CLCA2, JRK, EIF2AK3, SSH2, KPNA4, USF3, CHSY1, BMP1, HMGN1, STMN2, PTGFR, RAB9A, SKI, RAB3B, KRTAP2-3, PSME1, GNPTG, TBC1D32, FAM78A, NCOR2, ALPL, AMT, AHR, SNED1, DYRK3, KMT2D, ZNF292, SAP130, IRAK1, LYSMD1, MXRA5, DIRAS2, AFF3, MED14, CDK6, ZNHIT2, E2F7, TAF1, SLC20A2, MON2, EP400, PTEN, TNFRSF10D, PCDH18, CLK4, CDC37, ZXDC, ELOB, PRKAG2, SLC16A2, FAM149A, COQ10B, GAB2, ECH1, OSTM1, TTC17, MYO1E, GEMIN8, CTDSP2, PPARG, PLAC9, ADAMTS1, TUG1, VAV3, TPM1, AGFG1, CHMP2B, CSRP2, RELL2, ZNF75D, CXCL16, CCDC61, ACVR2A, TMEM43, HOMEZ, ZHX1, MYOF, GTF2B, METTL25, MICU1, ANO10, TARBP2, COL15A1, GPATCH2L, PHF2, SOAT1, RBBP9, NANP, VIT, WDR43, PRR14L, FBXO27, LGR5, MFAP4, NR4A1, CLDN12, IL18R1, PNPLA3, BMP2, NSF, STAU2, EEIG1, ANKZF1, CERT1, PGF, RAPGEF5, DSC3, CD63, LRRC2, EEA1, ZXDA, FECH, ZNF517, C6orf136, GLMP, RUNX1T1, OPHN1, C5orf34, ZBTB26, PRDM6, AHDC1, CTNS, SIL1, RPS2, RAI2, NMRAL1, ARSB, STRIP2, ATXN3, PRR33, LOXL2, USP25, IFT22, SLC66A1, ELANE, PAK1IP1, TNFRSF1A, GPR137B, RRP15, PRPF38B, P4HTM, FTH1, RPS6KB1, SHB, MICB, ZNF765, GSTO1, OXSM, BIRC3, NHSL2, PPP1CC, RPL24, DUSP2, DNMT3A, LRP12, MGAT4B, PDK3, IRAK3, PEPD, DMKN, OXCT1, LMOD1, SLC27A4, HMGN2, BAG1, KMT2C, PRKCSH, CTSA, IKBKE, PRKCH, MAGI2, CTSL, CDH11, OSR2, HLA-DRB5, SH2B2, ARHGEF17, BBC3, ZNF124, SELENOW, SH3KBP1, CYGB, YOD1, AGER, PDIA5, MYEOV, ZBTB43, SPATA18, SEC11C, PRPSAP2, ZNF225, ARL4D, NPC2, TCF19, MAPK13, CSGALNACT1, VEGFB, SUMO2, BGN, UBTD2, LY96, UNC119B, CPD, MYH10, FER1L6, DENND1B, NFIX, RIMOC1, SPPL2B, COX17, PSMD14, EXOSC3, KLHL17, PIDD1, GDF5, ECM2, GINS3, SSC5D, TMEM135, CD248, ANKHD1, GCNT1, LYNX1, CORO1C, SELPLG, FAM180A, ZNF394, ARL6IP6, ZPR1, SNAPC5, NREP, TDP2, PARS2, GPAT4, BRI3, RUBCNL, CFAP299, NAV1, DUSP3, LMLN, COL12A1, CDKN1B, LAMA1, GMPS, ACO1, PRDM4, CCDC137, SLC52A2, YJU2B, NUDT17, HRK, GLI4, STX3, RASAL2, SETD5, MTRF1L, GBP2, ABCA1, CERS4, TGFB2, TMEM192, CCKAR, CCL2, PGAP1, DLX3, PARP6, HEXA, JMJD4, TNFRSF11A, RORA, ENTPD7, DDX31, USP48, ZBED6, NOCT, ABHD4, ABHD6, CLCN7, ATF5, THBD, PTPRK, RAB3IL1, SIX1, PAGR1, TCTN1, RAB7B, TMEM170A, MDM4, SHROOM1, EML3, FBN1, NFASC, TNC, CISH, C2CD2, TUBGCP3, VEGFA, SUSD3, RETREG1, MRPS6, SLC38A5, GRAMD2B, MCOLN3, RPIA, RPP25L, OSGIN1, RPL11, LIPA, PEA15, LIME1, P3H4, GARNL3, TRAF1, PLCL2, PTPRB, NDUFA6, SWT1, NDUFAF6, TENT5C, BECN1, PSRC1, CD59, RNF185, HS1BP3, KCNQ3, WDR91, SIDT2, POSTN, RAB34, ZFHX4, CPEB1, USP40, SMKR1, SLX4IP, STAM, HNRNPA0, SKAP2, RPL12, USF1, NKAPL, SACK1G, RPS8, C2, ECHDC3, GMIP, COMMD5, PPP1R3F, NSD3, ATP6V0A1, LXN, IRF2BPL, ATP6V1C1, TLR1, NDNF, SLC51A, LY75, SNPH, PI4K2A, LSS, CHMP4B, POU6F1, GM2A, WWC1, ELOVL1, NDRG4, PLAUR, SREBF1, CTDSP1, FAM161A, SLX4, MLF1, KLHDC10, KNTC1, STK38, CABCOCO1, MAP4K5, NICN1, MOSPD1, ARL10, SMYD3, VIPAS39, HSD17B7, UBN1, S100A13, ACOT7, PPP2R1A, SGO2, CREB3L2, AMBRA1, SAMD4B, DTX3L, TGIF2, ADAT3, SFRP1, METTL26, HMGXB3, HS6ST1, DGKH, ISLR, TSHZ3, ARK2N, DDAH1, MT1M, B4GAT1, VPS26B, TPBG, ADAMTS16, METTL21A, CCR7, OCIAD2, SLC22A15, TRMT10A, U2AF1L4, TBC1D10C, HSPA4L, AVPI1, ATP5PF, CDKL1, MAML3, CTSD, RNASEL, TRIM52, AP1AR, IL11RA, QPCT, GPRC5A, TCAIM, IRX3, PXDN, TPRG1, G2E3, ADAMTS15, COX18, MPST, PLA2G4A, ATP5F1D, SUGCT, PPL, STX1A, CRPPA, ZCCHC24, SLC20A1, PFKM, LPCAT2, PDE4B, ZNF483, PLEKHM1, ATXN7L3, NDUFC2, YEATS2, PPHLN1, NAPG, DPP4, FHOD3, ZNF34, PPIC, ZNF493, CHCHD5, FTO, GFRA1, MIDN, RPS24, ITGA9, TFB1M, ATOSB, RND3, TMEM132B, TMEM154, MITF, LAMA2, TMEM60, FKRP, BEND6, MT2A, FADS1, PER3, LITAF, PRKAB1, C2orf68, FAM13B, DDIT3, SOS2, ARF5, DTX4

Column: 41467_2020_14421_MOESM4_ESM.xlsx-Fig_3B-Unnamed_0
Genes (17): HSD3B7, CDH11, MMP3, HRAS, DMKN, CTSK, LDLR, PTEN, INSIG1, ADAMTS2, MMP11, HMOX1, HMGCR, TNC, POSTN, CD74, CDKN2A
